Paper: PMC1526438
Source: Rummagene, which extracts columns of genes from supplementary tables. Genes are given as human symbols even where the study used another organism, and not in the table's order.

Column: 1471-2164-7-144.nxml--Gene
Caption: absolute amount of RNA determined by quantitative RT-PCR. This result is illustrated in Table **2**  Relative expression level of selected genes (fluorescence and transmission values, respectively) versus expression level determined by quantitative RT-PCR (non stimulated cell line)ST14MMP1TIMP3CTSKPAI-1
Genes (5): CST5, SERPINE1, CTSK, MMP8, MMP7

Column: 1471-2164-7-144.nxml--gene
Genes (5): TIMP3, SERPINE1, CTSK, ST14, MMP1
